Paper: PMC5377258
Gene lists read by software from the paper's tables and supplementary files (Rummagene). Names were converted to human gene symbols, whatever the organism studied; row order is not kept.

Column: srep45200.nxml--Unnamed_5
Caption: (KOG)37 classification of these ten genes also gave interesting indications of their potential functions (**Table 3**)  KOG classification of genes located on the B chromosomeCAP-GCIP2AGTPB6HYIKIF20AMTG1MYCB2SLITTOP2A
Genes (5): CKAP2 CIP2A MTG1 TOP2A KIF20A

Column: srep45200.nxml--Gene
Genes (5): HYI TOP2A MTG1 KIF20A CIP2A

Column: srep45200-s2.xls-Gene_Ontology----Gene
Caption: Supplementary Dataset 1
Genes (6): CKAP2 HYI CIP2A KIF20A TOP2A MTG1
